Paper: PMC8261504 (part 135 of 183)
Source: Rummagene, which extracts columns of genes from supplementary tables. Genes are given as human symbols even where the study used another organism, and not in the table's order.

Column: ADVS-8-2101458-s006.xlsx-S_Table_8_1_TCGA-Unnamed_170
Caption: Supporting Table 8.1  Click here for additional data file
Genes (682): ABAT, ABCA6, ABCC3, ACADL, ACADSB, ACKR3, ACP3, ACSL3, ACTA2, ACTB, ACTN2, ACTR2, ACVRL1, ADCY10, ADORA2B, ADSS2, AFTPH, AGO4, AGPAT1, AGT, AHSG, AK1, AK2, AKAP1, AKAP10, ALDH18A1, ALDH1B1, ALDH4A1, ALDOC, ALPL, ANGPTL1, ANKRD6, ANP32E, ANXA6, AP1M1, AP2S1, APOC1, APOD, ARFGEF1, ARHGAP11A, ARHGAP25, ARHGEF17, ARID1B, ASCC1, ATG9A, ATP2C1, B3GALNT2, BARD1, BBIP1, BCCIP, BCL3, BEND3, BGN, BICC1, BICD1, BIRC2, BLVRB, BSCL2, BST1, BUD31, C14orf119, C15orf61, C1RL, C1orf174, C21orf91, C3orf70, C6orf89, C9, CALCOCO2, CALML5, CAND2, CAPN2, CAPNS1, CAPRIN1, CARD9, CBLB, CBS, CCDC126, CCDC60, CCDC71L, CCL20, CCND1, CCND2, CCND3, CCR7, CCR9, CCT3, CCT5, CCT8, CD19, CD59, CD9, CDC26, CDC7, CDCA5, CDCA7, CDH2, CDKN3, CENATAC, CENPU, CEP170B, CEP55, CETN2, CFAP298, CFB, CFD, CFLAR, CGRRF1, CHD4, CHMP7, CIDEC, CISD1, CLDN3, CNOT8, COA8, COL9A2, COPZ2, COX11, COX6A1, CPAP, CPEB2, CPNE9, CPT2, CRAT, CREB3L1, CRHBP, CRYBA4, CSGALNACT1, CSRNP2, CST6, CTNND1, CWF19L1, CXCL2, CXCR5, CYB561A3, CYC1, CYP19A1, CYP1A1, CYP26B1, CYP4F11, CYTH3, DAP3, DAPK1, DCAF4, DCAF7, DCXR, DDIT4, DDX18, DEAF1, DEFB135, DENND2B, DGKH, DHRS1, DIO1, DIO3, DLG5, DNAJB1, DNAJB6, DNAJC7, DOK4, DPYSL2, DRAP1, DRC9, DRD3, DST, DVL1, DYNC1H1, DYNC1LI2, E2F6, EAF2, ECRG4, EDEM3, EDN1, EEF1D, EFEMP1, EFNB1, EHD1, EIF3B, EIF4G3, ELF2, ELMO2, ELOVL5, ELOVL6, ENPP4, ENSA, EPAS1, EPB41, EPB41L3, EPB41L4B, EPHA2, EPHX1, EPS8, ERGIC1, ERI3, ESM1, ESR1, ETAA1, ETV5, EVL, EXOC5, EZH2, F10, F2, F2R, FAAH, FABP5, FADD, FAM111A, FAM168A, FAM91A1, FBL, FBN1, FBXL2, FCER1G, FDX1, FERMT2, FGFBP3, FGFR1, FHL1, FKBP1A, FMO4, FRMD5, FYB1, FYN, FZD2, FZD8, G2E3, GABRB3, GALNS, GAS1, GBX1, GCLM, GEM, GFUS, GGCT, GLMP, GMFG, GMNN, GNB1, GOLGA4, GOLPH3, GON4L, GOT1, GPC4, GPI, GPX1, GRB14, GRIA1, GRK6, GRM8, GRSF1, GSK3A, GSTA3, GTSE1, H3C7, H4C2, HADHB, HAND2, HARS1, HCCS, HDAC1, HDAC2, HDHD5, HIPK1, HIRA, HLA-E, HMMR, HNF4A, HNMT, HNRNPAB, HNRNPD, HNRNPU, HOOK2, HOXB3, HOXB8, HOXB9, HRAS, HRNR, HSBP1, HSP90AB1, HSPA1B, HTR2B, IFIT1, IFIT3, IFITM1, IFT27, IGF1, IGF1R, IGFBP6, IGFBP7, IL13RA1, IL27RA, IL6ST, ILF2, IMP3, IMPA1, ING3, INHBB, INSM1, IPO7, IRF9, IRX1, IRX3, ITM2B, ITPA, JADE1, JAK1, JARID2, JAZF1, JUNB, KAT6B, KCND3, KCNJ2, KCNK2, KCNK3, KCNS3, KIAA2013, KIF4A, KIF5B, KIR2DL2, KNG1, KNL1, KTN1, LAMB2, LAMP2, LAT2, LDB2, LHFPL2, LILRB3, LMO7, LPAR6, LRCH1, LRG1, LRRC8E, LSR, LTBP1, LTBP2, LY86, LYPLAL1, MAD2L2, MAF1, MAFB, MAGED1, MALL, MAP3K2, MAP4K4, MAPK13, MAPK3, MAPT, MC2R, MC5R, MCF2L, MDN1, MED1, MED12, MED26, MEOX2, MFAP2, MGST2, MICOS13, MIDN, MIS18BP1, MKI67, MMD, MMP27, MPHOSPH6, MPRIP, MPZL1, MRC2, MRPS24, MSH2, MSH6, MSL2, MSLN, MT1H, MTCH1, MTCL1, MTHFD1, MTHFD1L, MTMR6, MXD1, MYADM, MYH1, MYOZ3, NAB2, NANOS3, NAV1, NCAPG2, NCOA7, NDE1, NDN, NDUFAF7, NDUFS6, NECAB1, NECAP1, NEK2, NEMP1, NEUROG3, NF2, NFIA, NICOL1, NKG7, NME4, NME7, NNAT, NQO1, NR2C2AP, NR4A2, NRAS, NREP, NRG1, NRG4, NT5C3B, NUF2, NUP155, NUP62CL, NUP93, OAS1, OLR1, ONECUT3, OR10H5, OR4D6, OR4Q3, OSGEPL1, OSTF1, OTX2, OXLD1, P2RX4, PABPC4L, PAGR1, PARP3, PBK, PBRM1, PBXIP1, PCNX4, PCOLCE, PDCD4, PDE7B, PDHX, PDK1, PDPN, PELI1, PELO, PFDN5, PFKL, PGBD1, PGM2L1, PGM5, PGRMC1, PHLDA2, PI3, PIERCE1, PIGX, PIK3R2, PIK3R5, PLAC1, PLAUR, PLCB4, PLD2, PLEC, PLEK2, PLEKHF1, PLGRKT, PLXND1, PNPLA3, PNPLA6, POLR3K, POSTN, PPARA, PPAT, PPFIA2, PPM1K, PPP1R16B, PPP2R2A, PPP2R3A, PPP3CA, PPP4R3A, PRDX3, PRKACB, PRODH, PRPS2, PRRX1, PRXL2B, PSMC6, PTBP3, PTGS1, PTPRD, PTPRE, PTPRF, PTRH2, PTX3, PVALB, PXDN, PXN, PYGO1, RAB27A, RAB5B, RAB6A, RABEP2, RAD18, RAP2A, RAPGEF2, RASGRF1, RASGRF2, RASGRP2, RBBP6, RBM6, RBMS1, RCAN1, RCC1, RECQL, REEP5, REPIN1, RFX7, RHOG, RIOK3, RND3, RNF130, RNF144B, RNF186, RNF25, RORA, RPL26, RPL28, RPL29, RPL36A, RPL39L, RPL7, RPL7A, RPS25, RPS6KA1, RREB1, RRM1, RSF1, RSPRY1, RTCB, RUNX1, S100A11, S100A13, S100A9, SAMD4A, SAR1A, SASS6, SCAF11, SCD, SDC2, SEL1L3, SELENOW, SEMA4B, SEMA4D, SEMA7A, SERBP1, SERINC2, SERPINB6, SESN2, SEZ6L, SFRP1, SFXN3, SGMS1, SHCBP1, SHOX2, SHROOM3, SHTN1, SIAH2, SIVA1, SLC11A2, SLC12A2, SLC12A8, SLC16A1, SLC18B1, SLC20A1, SLC20A2, SLC25A31, SLC40A1, SLC66A3, SLC6A6, SLCO4C1, SMAD1, SMAD5, SMC2, SMIM15, SMURF2, SNRPD1, SNX12, SOD3, SOS2, SP140L, SPART, SPAST, SPATS2L, SPN, SRSF2, SSR1, SSU72, ST8SIA4, STARD10, STRA6, STXBP1, SUGCT, SYCP2, SYF2, SYPL1, TACC1, TAF1D, TAF9, TBX20, TCN2, TDRP, TEX9, TFRC, TGM2, THAP12, THBS1, TK1, TKFC, TM4SF1, TM4SF18, TMC6, TMEFF2, TMEM130, TMEM169, TMEM33, TMEM42, TMEM54, TMEM65, TMPRSS3, TNFSF10, TOB2, TOM1L1, TOP1, TP53BP2, TP53INP2, TPM3, TRAIP, TRHR, TRIM13, TRIM33, TRIM36, TRIM72, TSFM, TSLIG2, TSPAN4, TSPAN6, TSPO, TUBB4B, TUFT1, TXLNG, UBA52, UBE2D1, UBE2D2, UBE2U, UCK2, UHRF1, ULK1, UNC13C, UNC5A, UPK2, UPP1, UTP18, VAMP2, VEGFA, VEGFD, VPS16, WAC, WARS1, WDR1, WDR59, WNT10B, XPA, YBX1, ZFAND1, ZFYVE21, ZMAT3, ZMYND19, ZNF106, ZNF3, ZNF302, ZNF366, ZNF384, ZNF395, ZNHIT3, ZYG11B

Column: ADVS-8-2101458-s006.xlsx-S_Table_8_1_TCGA-Unnamed_171
Caption: Supporting Table 8.1  Click here for additional data file
Genes (669): AAK1, ABCD3, ABHD14A, ACADVL, ACBD3, ACOT4, ACSL1, ADA2, ADAM19, ADARB1, ADGB, ADGRB2, AGL, AKR1B10, AKT1, ALDH1A3, ALOX12, ALOX5, ANGPT1, ANKRD35, ANXA1, AP2M1, APLF, APOB, APOBEC3B, APOD, APOL6, ARC, ARFGEF1, ARFIP2, ARHGAP11A, ARHGAP5, ARHGDIA, ARHGEF10, ARID5B, ARMC9, ARSB, ARSH, ARVCF, ASAH2B, ASCC3, ASXL2, ATF3, ATP10D, ATP1B1, ATP8A1, ATXN3, AURKAIP1, B4GALT1, BAIAP3, BAMBI, BARD1, BCL11A, BIN1, BIRC3, BLNK, BMERB1, BNC1, BNIP3L, BRAT1, C12orf75, C1orf115, C9orf85, CACNG2, CALM3, CALR, CAPG, CAPZA2, CAV1, CCDC74B, CCL21, CCN1, CCNB1, CCNC, CCND3, CCNG2, CCT7, CD36, CD3G, CD58, CD63, CD68, CDC25C, CDC45, CDK2AP2, CDK7, CDS2, CDYL, CEBPB, CEMIP, CENPF, CENPN, CENPT, CENPU, CENPV, CEP15, CEP85, CFL1, CFLAR, CGN, CHCHD5, CHEK1, CHIA, CHRM5, CHST7, CKAP2, CKB, CLDN1, CLDN11, CLDN2, CLEC1B, CLEC4D, CNFN, CNOT7, COL5A1, COL5A2, COL7A1, COL8A1, CORO1B, COX7A1, CPA6, CPB2, CPSF6, CREM, CRIP1, CRIP2, CSF2, CSPG5, CSTA, CTAG2, CTCF, CTDSP1, CTNNBL1, CTSC, CUL9, CXCL1, CXCL10, CXCL2, CXCL8, CYB561, CYB5A, CYBA, CYFIP2, CYP19A1, CYP1B1, DACH1, DAPK1, DAPK2, DCBLD2, DCLRE1C, DDIT3, DDR1, DDX1, DENND3, DEPTOR, DERL1, DGKQ, DHX8, DIRAS2, DNA2, DNAH11, DPPA2, DPT, DRD5, DST, DTYMK, DUSP5, DUSP6, DYNC1I1, DYNLL2, DYRK3, E2F2, E2F6, EAF2, EDC4, EGR3, EHD3, EI24, EIF2AK4, EIF4A3, EIF5A, EML2, EN2, ENO2, EPHA3, EPRS1, ERAP1, ERP29, ESCO1, ETS2, EXPH5, EYA4, F10, F2R, F7, FABP1, FADS3, FAM124A, FAS, FBN1, FCGR2B, FERMT2, FGF20, FGFR1, FIBP, FOXJ3, FOXO1, FPR1, FTSJ1, FTSJ3, GADD45B, GASK1B, GATA1, GATA2, GCH1, GDF15, GDPD3, GH1, GINS1, GLCE, GLO1, GLOD4, GLUL, GMPPA, GNAQ, GNAZ, GNB2, GPC2, GPC3, GRB10, GRB14, GREB1, GRWD1, GSE1, GSK3B, GSTT1, GUCY1A1, GXYLT2, GYG1, GYG2, H2AC18, H2AX, H2BC13, H2BC5, H4C2, H4C3, HADH, HAUS1, HDAC2, HDGF, HGFAC, HHIP, HK1, HMBS, HMGCS2, HNRNPD, HOXB9, HRAS, HS3ST3B1, HSD17B2, HSP90AB1, HSPA1L, HSPA8, HSPB6, HSPE1, HYAL1, ID3, IFI16, IFNA1, IGFBP5, IGLL1, IL6R, IL7R, IMPACT, INSIG2, ITGA5, ITPR1, ITPR3, JUND, KALRN, KANSL2, KCNH3, KCNK6, KCNMB1, KCNN4, KCTD14, KIAA1217, KIF22, KIFAP3, KIN, KISS1, KLF13, KLF3, KLK10, KNL1, KPNB1, KREMEN1, KRT17, KRT7, KTN1, LAIR1, LAMP5, LARP6, LASP1, LAT2, LBH, LBR, LDAH, LDB1, LIMCH1, LRIG2, LTBP4, MAFB, MAGEA3, MAN2C1, MAP2, MAPK7, MAST3, MC3R, MCMDC2, MCUB, MED27, MED7, METTL13, METTL21A, MFAP1, MFN2, MGP, MGST1, MICAL2, MID2, MKKS, MME, MMP12, MMP28, MPP3, MPV17, MRPL12, MRPL42, MRPS17, MRPS18B, MRPS22, MRPS6, MSLN, MT1HL1, MTCL1, MTMR4, MUTYH, MXI1, MYB, MYO1C, NAV2, NBAS, NBPF1, NCOA3, NDC80, NDUFA8, NDUFB3, NDUFB9, NDUFS2, NEBL, NELL1, NEXN, NFKBIE, NGFR, NGLY1, NHP2, NLRP14, NME6, NME7, NQO1, NRAS, NRG3, NRP1, NUCKS1, NUDT1, NUP153, NUP214, NUP37, NUP93, NUP98, OAS1, OAS2, OCIAD2, OGFOD2, OR2A4, OR2L13, OR5A1, OSR1, P2RX6, PALLD, PARVA, PAX4, PBX3, PCBP2, PCBP4, PCDH9, PDE2A, PDGFRA, PDK1, PDZK1IP1, PDZRN3, PEAR1, PER2, PEX1, PEX13, PFN2, PGAP4, PHACTR1, PHF19, PHLDA2, PHTF2, PIAS4, PIGC, PIGM, PIK3R1, PIP4K2A, PKP1, PLAG1, PLAGL1, PLEKHG5, PLK1, PLK4, PLXND1, PMP22, PNP, PNRC1, POLA1, POLR2H, POP5, PPARD, PPIG, PPM1A, PPP1R1C, PPP1R3D, PPP2R2A, PRCP, PRELP, PRKCA, PRKCQ, PRKD2, PRMT2, PROSER2, PRSS3, PRXL2B, PSMA1, PSMC3, PSMC5, PSME4, PTPRC, PTPRG, PTPRK, PVALB, QPCT, QPRT, RAB11A, RAB11FIP1, RAB17, RAB25, RAB27B, RAB32, RAB36, RAB4A, RABGAP1, RABL2B, RACGAP1, RAD18, RAF1, RALGAPA1, RAP1GAP2, RARRES1, RASGRF2, RASGRP3, RBBP4, RBM17, RBM43, RBMS3, RECK, RECQL4, RELA, RELN, RETREG3, REXO1, RGS2, RGS4, RHBDL3, RHOB, RHOBTB1, RHOG, RIN2, RNF180, RNF207, RNF213, RPL14, RPL31, RPL8, RPS21, RPS6KA2, RPS6KA5, RRAGD, RRP1B, RTN3, RTP3, S100A2, S100A6, S1PR3, SAMD3, SASH1, SAT1, SEC14L1, SEMA4F, SERBP1, SERP1, SERPINB9, SERPINE2, SET, SETX, SFSWAP, SFTPA2, SFXN1, SGCB, SGCE, SGK1, SGO1, SH3RF3, SHBG, SIAE, SKIC3, SLAMF9, SLC1A1, SLC22A1, SLC22A15, SLC22A23, SLC2A3, SLC30A4, SLC35D1, SLC3A2, SLC44A4, SLC52A2, SLC6A7, SLC7A7, SLC9A3, SLIT2, SLITRK2, SMAD4, SNAPC1, SNRNP27, SNX17, SNX27, SNX4, SOD1, SOX4, SPARC, SPP1, SPTBN4, SPTLC2, SQOR, SRM, SRPX2, SRSF11, SSR4, ST14, STK17A, STK24, STOM, STRN3, STX5, SUCO, SULT1A1, SULT2B1, SUMO3, SUSD4, SVEP1, SYN1, SYNCRIP, SYNGR1, SYNGR2, SYTL4, TAF10, TBC1D22A, TBL1XR1, TBX3, TCF3, TENT5A, TEX19, TFEB, TFG, TGFB1, TGFBI, TGFBR1, THEMIS2, TIE1, TIMM9, TLE1, TM7SF2, TM9SF3, TMCC2, TMEM154, TMEM184B, TMEM242, TMLHE, TMT1A, TMTC4, TNFRSF11A, TNFRSF13B, TNFSF15, TNFSF9, TNP2, TNS3, TOMM70, TOP2A, TOX3, TPST2, TRAK1, TRAP1, TRAPPC5, TRIM33, TRIO, TSC22D4, TSHZ1, TSPAN15, TSPAN7, TTC3, TTN, TUBB, TUBB2A, TUBB2B, TYMS, TYRO3, TYROBP, U2AF1, UBA1, UBE2C, UBE2D3, UBQLN1, UGT2B4, UPK1A, USP33, USP36, USP7, VANGL2, VARS1, VASN, VBP1, VEGFD, VHLL, VRK1, WDR46, WIPI2, WNT7B, WRN, XBP1, XPC, XPO1, YTHDF2, ZBTB10, ZBTB18, ZBTB41, ZC3H3, ZFP36, ZMYND11, ZNF181, ZNF20, ZNF34, ZNF43, ZNF461, ZNF552, ZNF711, ZNF766

Column: ADVS-8-2101458-s006.xlsx-S_Table_8_1_TCGA-Unnamed_172
Caption: Supporting Table 8.1  Click here for additional data file
Genes (678): AAMDC, AAMP, ABCB9, ABCC4, ABCG1, ABLIM2, ABRACL, ACAD8, ACOX1, ACTN3, ADA, ADAM28, ADAMDEC1, ADAMTSL4, ADCY7, ADD2, ADH4, ADIPOR1, ADORA3, ADPGK, ADRA1B, AFF1, AFG2A, AGAP1, AGT, AHCTF1, AHNAK2, ALDH2, ALDOB, AMACR, ANGPT1, ANGPTL4, ANKIB1, ANKRD10, ANKRD16, ANXA11, ANXA4, AP1M2, AP3S1, APOC1, ARHGAP12, ARHGAP19, ARHGAP32, ARHGEF6, ARID5B, ARL6IP1, ART4, ASS1, ASXL1, ATP1A1, ATP1B1, ATP1B3, ATP2A3, ATP5MF, AURKA, B3GALT4, B4GALT2, BAK1, BCAR3, BCL2, BCL2L11, BEX3, BIVM, BLNK, BRAF, BTG1, BTG3, BTN2A1, BUB3, C1QC, C1S, C1orf21, C2CD5, C4BPA, C8A, CABCOCO1, CALCR, CAMKK1, CAP2, CAPN13, CAPNS1, CAVIN1, CBL, CCDC181, CCDC22, CCL25, CCN4, CCND2, CCR1, CCR5, CD19, CD27, CD2AP, CD36, CD38, CD47, CD58, CD68, CD79A, CDC14A, CDC5L, CDC6, CDCP1, CDK17, CDKN1A, CENPN, CEP19, CER1, CERS4, CES3, CFAP44, CFAP97, CFHR2, CHAF1A, CHAT, CHML, CHST11, CIRBP, CKAP2L, CLDN11, CLDN3, CLEC2B, CLOCK, COA1, COL15A1, COL18A1, COL23A1, COLEC12, CRABP1, CRABP2, CRB1, CREB3L2, CREM, CRIP1, CRLS1, CSHL1, CSN3, CTBP2, CTTN, CXCL2, CXCL8, CYB5R1, CYB5R2, CYBA, CYP2A7, CYP2J2, DAPK1, DDAH1, DDIT4L, DDX23, DGCR2, DHX38, DLC1, DLGAP1, DLGAP5, DLX2, DNAJA1, DNAJC1, DOK5, DONSON, DSC3, DTYMK, DUSP22, DUSP3, DYNC1I2, E2F5, ECRG4, ECT2, EDIL3, EEF1D, EEF1E1, EFHD2, EGR2, EGR3, EHD4, EIF2AK2, EIF4E2, EIF4EBP1, EIF5, ELF3, ELL2, EME1, EMP1, ENG, ENOPH1, ENPP2, EPCAM, EPHA5, EPHX1, ERC1, EXOC3, EXOC7, EXOSC8, EZH2, FADS1, FAT1, FBL, FCER2, FCGR2B, FGF1, FGF6, FHOD3, FIGNL1, FIMP1, FKBP5, FNDC3B, FOXC1, FOXD4L1, FOXN3, FXN, G3BP1, GABPA, GADD45G, GALM, GAMT, GATA2, GATD1, GCAT, GCDH, GCGR, GDE1, GH2, GIMAP6, GINS2, GINS3, GLI1, GNPAT, GNRHR, GPC6, GPR19, GRAMD2B, GRHL3, GSAP, GTPBP4, GUCY1A1, H2AC16, H2BC15, H2BC21, H4C3, HAPLN1, HARS2, HAUS8, HBD, HEBP1, HEXA, HEY1, HGF, HHEX, HIC2, HK2, HLA-DPB1, HMGN4, HMMR, HMOX1, HNRNPC, HNRNPR, HOXB2, HOXB8, HOXC6, HSPA14, HSPD1, HUWE1, HYOU1, ICOS, IDH3A, IDH3G, IDS, IFI44, IFNA10, IFT20, IFT74, IGF1R, IGF2, IL1B, IL1R1, IL1RAP, IL25, IL4R, IL6, IMPA2, INAVA, INSIG2, IPCEF1, IRF8, IRS1, IRX3, ISCU, ISG20, ITGB5, ITSN2, JMY, JPH4, KBTBD2, KCNK1, KCNN1, KCNT1, KDELR2, KHK, KIF2C, KIF3C, KISS1, KLF6, KLHDC4, KNTC1, KRAS, KRR1, KRT17, LACC1, LAGE3, LAMB1, LAP3, LDHB, LDLR, LGALS3, LGALS3BP, LIG3, LILRB2, LIPT1, LPCAT4, LPL, LRATD2, LRP1, LRP6, LRPAP1, LRRC8C, LTA4H, LY6D, LYSMD2, MACC1, MACROH2A2, MAFF, MAGEB4, MAOA, MAP3K7, MAPK8, MARCKS, MC4R, MCAM, MCEMP1, MCF2L, MCM2, MECOM, MED7, MEGF9, MEOX2, MFN2, MGARP, MGST1, MIMS2, MIS12, MIS18A, MKI67, MMP3, MPHOSPH9, MRC2, MREG, MRPL58, MRPS12, MRPS34, MST1, MT2A, MTBP, MTHFD2, MTMR14, MTMR2, MTURN, MVD, MXD4, MYBL1, MYCN, MYF5, MYH3, MYL2, MYL6, MYO5C, NANOS1, NBEA, NCF1, NCKIPSD, NDRG1, NDUFB7, NDUFS5, NEMF, NETO2, NFKB1, NFKBID, NIBAN1, NID1, NIPAL3, NKAIN1, NKX2-1, NKX2-4, NOAZFP, NPTX2, NR1H4, NRG1, NRN1, NSMAF, NT5C, NTN4, NUDT3, NUF2, NUP107, NUP35, NUP58, NUP62, NUPR1, NUSAP1, NYNRIN, OAS3, OGT, OLFML2B, OLFML3, OLIG2, OR14A16, OR5D13, OR6X1, OR7D2, OSBPL8, P4HA1, P4HB, PAFAH1B1, PAK5, PAX1, PAX3, PAX6, PBXIP1, PCDH9, PCDHB15, PCF11, PCLAF, PDCD4, PDGFRB, PDK3, PDLIM1, PDXK, PDZRN3, PEX11B, PFAS, PFKM, PGBD4, PGM2L1, PHF19, PHF2, PHF7, PIK3C2B, PIR, PKNOX1, PLAU, PLEK2, PLEKHA5, PLEKHO2, PLK1, PLLP, PLOD1, PLOD2, PMAIP1, PMEPA1, PNRC1, POLR2H, PON3, POPDC1, POTEA, POU2F1, PPARG, PPP1R15A, PPP1R2, PPP3R1, PRC1, PRKACB, PRKCD, PRKD3, PRPF19, PRPF38A, PRPF38B, PRPF4, PRPF40A, PRRC2C, PRRG4, PRRX2, PRSS23, PSAP, PSAT1, PSMD3, PTBP2, PTDSS2, PTPN2, PTPRC, PTPRE, PTTG1, PYGB, QKI, RAD1, RAD51C, RAMP2, RAPGEF1, RBIS, RBM38, RCBTB2, RCC2, RCN1, REEP6, RELA, RET, RFC4, RHAG, RIDA, RIPK2, RIPK3, RIPPLY3, RMI2, RNASE1, RNF213, RNF24, RPL22, RPL32, RPL7, RPL8, RPL9, RPS27L, RPS6KA3, RPS8, RRM1, RRP12, RRS1, RSRC2, RUNX2, SCNM1, SCNN1B, SELENOP, SEMA4D, SEMA4G, SEMA5A, SENP7, SERPINA5, SERPINB13, SEZ6L2, SF3A1, SFRP2, SGPL1, SH3BP2, SHISA6, SHLD2, SHROOM3, SIGIRR, SLAMF7, SLC11A2, SLC16A1, SLC16A3, SLC18A2, SLC1A5, SLC25A44, SLC38A10, SLC4A4, SLC6A9, SLC7A5, SLC8A2, SLFN5, SMARCD1, SMOC2, SNW1, SOS1, SOS2, SOX12, SOX18, SOX5, SOX6, SP1, SPAG5, SPINK1, SPP1, SRF, SRM, SRP72, SRPK2, SRSF1, SRSF11, SRSF3, SSNA1, SSR1, SSR4, SST, ST6GAL1, ST8SIA2, ST8SIA6, STAMBP, STAMBPL1, STX1A, STXBP2, SULF2, SYN2, SYNDIG1, SYTL2, TAF11, TAPBP, TBC1D15, TECTA, TEDC1, TFF3, TFG, TFPI, TGFBR2, THBS1, THRAP3, THYN1, TLE4, TLL1, TLR1, TMC8, TMCO1, TMEM126A, TMEM129, TMEM141, TMOD1, TNFRSF1A, TNFSF4, TNIP2, TNS4, TOMM34, TOMM70, TOPBP1, TRAFD1, TRIB1, TRIP11, TRIP4, TRMT2B, TRPC3, TSN, TSPO, TTC21B, TTC23L, TUBB2B, TUBG2, TUBGCP5, TUFM, TULP3, TXN2, TYMS, UBE2E1, UBE2I, UBE2J1, UBE2J2, UBE2M, UBE2V1, UBQLN2, UGT2B28, UPP1, UQCC5, URGCP, USP9X, UTF1, UTP15, UVRAG, VAMP7, VAPB, WASF1, WASHC4, WDFY2, WDR4, WFDC1, WTIP, XK, XPNPEP3, YWHAH, ZBTB20, ZC3H14, ZDHHC24, ZEB1, ZFHX4, ZFP36L1, ZIC1, ZNF148, ZNF30, ZNF318, ZNF621, ZNF654, ZNF841, ZSCAN1

Column: ADVS-8-2101458-s006.xlsx-S_Table_8_1_TCGA-Unnamed_173
Caption: Supporting Table 8.1  Click here for additional data file
Genes (677): AADAC, ABCA12, ABR, ACACB, ACAT1, ACBD5, ACOT13, ACOX1, ACP2, ACSS2, ACTA2, ADAMDEC1, ADAMTS9, ADAMTSL1, ADGRA2, ADGRF1, ADH1B, ADH5, ADPRM, AGFG2, AGRP, AGTR1, AHDC1, AHNAK, AIFM1, AKAP9, ALAS1, ALLC, AMDHD1, AMOTL2, ANAPC2, ANKRD45, AOPEP, AOX1, AP3M1, APOOL, APPL1, ARHGEF16, ARHGEF40, ARID5B, ARPC1B, ASH1L, ASPH, ASPM, ASRGL1, ATAD2, ATG2A, ATP13A3, ATP1A1, ATP2B1, ATP5F1A, ATP5MC1, ATP5MJ, ATP9A, ATRN, ATXN1, AVPR1A, AZI2, B3GALNT2, BCAT1, BCKDHB, BDKRB1, BFAR, BHLHE41, BNIP3, BRF1, C1R, CAB39, CACNA1A, CACNA1E, CAMK1, CAMSAP3, CANX, CAPN5, CBX5, CBX6, CCDC66, CCDC74A, CCDC77, CCL2, CCL23, CCN2, CCNF, CCNY, CCT8L2, CD14, CD1A, CD300A, CD3D, CD47, CD5, CD79B, CD83, CD9, CD96, CD99L2, CDC20, CDC42, CDC42EP2, CDC42EP4, CDC6, CDHR5, CDKN2C, CDX2, CDYL, CELF4, CENPM, CENPN, CEP15, CFAP210, CFAP91, CGN, CHIT1, CHMP4C, CHTF18, CITED2, CKAP2, CLDN11, CLDND1, CLEC2B, CLEC4A, CLTA, CMC2, CNIH3, COL14A1, COL19A1, COL1A2, COL3A1, COL4A5, COL8A1, COLEC10, COMT, CORO1A, CPA4, CPE, CPNE3, CPSF6, CR1, CREB3L2, CREBL2, CRHR2, CRIM1, CRIP1, CRLF1, CRYZL1, CSE1L, CSF2, CSK, CSRP2, CTSD, CTSL, CXCL1, CXCL3, CXCL6, CYP2B6, CYTH1, DAP, DARS1, DBI, DCTD, DCTN1, DDIAS, DDX21, DDX28, DDX50, DEPTOR, DGUOK, DHCR24, DHRS3, DIAPH1, DLG4, DNAJB1, DPH2, DRC11, DYNC1LI2, DYNLT3, E2F6, E2F7, ECHDC1, ECPAS, EEF1E1, EGLN1, EGLN3, EGR2, EGR3, EGR4, EHBP1L1, EHD2, EIF3E, ELOVL4, ENC1, EPB41, EPB41L4B, EREG, ERI3, ERO1B, ESD, ESRRA, ETF1, ETV2, ETV3, EXOSC9, EXT1, EZH2, FADD, FADS2, FAM107A, FAM107B, FAM171A1, FAM20A, FAS, FAXDC2, FBL, FCGR2A, FEN1, FERMT2, FGF13, FHL1, FHOD3, FLNB, FLRT3, FN1, FNTA, FOXA1, FOXD4, FSCN1, FTMT, FZD2, FZD5, G6PC2, GABBR1, GABRA5, GALC, GALNT1, GAPVD1, GARRE1, GART, GASK1A, GCH1, GCLC, GCSH, GFM2, GLRX, GLUL, GNB1, GNG11, GNG5, GNG7, GNMT, GNPDA2, GNRH2, GORASP1, GPR35, GPRC5A, GRB10, GRB2, GRIA2, GRK5, GRPEL1, GSK3A, GSTM1, GTF2A1, GTF2E1, GTF3C4, H1-10, H2BC12, H2BC14, H4C3, HBE1, HEXB, HHEX, HIF1A, HINT1, HK3, HLF, HMBOX1, HMHB1, HNMT, HOMER1, HOOK1, HOXB6, HOXC10, HP1BP3, HS3ST2, HSDL2, HSP90B1, HYAL2, ICOSLG, ID4, IDH1, IDH2, IFI35, IFI44, IFIT1, IFNA13, IFRD2, IFT122, IGFBP5, IGSF3, IGSF8, IKBKB, IL13RA2, IL1B, IL4R, ING3, IRAK4, IRF4, ISG20, IST1, ITGB1, ITIH1, ITM2B, ITPK1, JMJD7-PLA2G4B, JUND, KCNN2, KDM1A, KDM5B, KIAA0232, KIFAP3, KIT, KLK8, KNDC1, KPNA6, KRT10, LAMA5, LAMC1, LAMP2, LDHB, LGALS3BP, LGMN, LHFPL6, LIF, LIMK2, LIN37, LMO7, LPCAT1, LRRC14, LRRC34, LRRFIP1, LSM10, LTBP1, LYRM7, MAD1L1, MAFF, MAGI1, MAN2B2, MAP3K20, MAP4K5, MAPK11, MAPK13, MARCKS, MAT2A, MATR3, MBD4, MC5R, MCL1, MCM10, MCM7, MED1, MED14, MED20, MED21, MEF2C, MEIS2, MEOX2, METTL13, METTL4, MGA, MGAT5, MGST2, MMP7, MMS19, MNMIP1, MPO, MPZL1, MRGPRF, MRPL34, MSN, MT1HL1, MTAP, MTF1, MTMR6, MTMR9, MTSS1, MUC1, MYCBPAP, MYH4, MYL12A, MYLIP, MYO1E, MYOM2, NAA10, NAA25, NAA35, NADSYN1, NAPA, NASP, NAV2, NBN, NCAPG2, NCF2, NCOA2, NCOR2, NDRG1, NDUFB3, NDUFS2, NDUFS8, NF1, NFASC, NFKBIA, NFYB, NIBAN3, NKX2-2, NLK, NME3, NOC2L, NPY1R, NR1D2, NR2F2, NUBP1, NUCB1, NUP58, NUP62, NUP62CL, OBP2B, ODC1, OR2V2, OR5A2, OSCP1, OTUB2, OXER1, PAM, PAQR3, PAQR4, PCDH17, PCDHB14, PCED1B, PCK1, PCSK2, PCSK7, PDE2A, PDE4D, PDGFA, PDZD2, PELO, PEMT, PFKFB2, PFN2, PGAP1, PGAP6, PI4K2B, PIAS1, PIK3R1, PIP5K1B, PKIG, PKNOX1, PLTP, PMP22, POGLUT1, POLA1, POLD3, POLG, POM121, POR, POSTN, POU1F1, POU4F2, PPIA, PPT2, PRPF19, PRRG1, PRRX1, PSD4, PSMD11, PTCH2, PTGDR, PTGDS, PTGER4, PTGS2, PTP4A3, PTPA, PTPN6, PTPRN2, PTTG1, PXMP4, QSOX1, RAB25, RAB2A, RAB5A, RAB6B, RAB9A, RAC1, RASA4, RAVER2, RBM48, RDH14, RFC2, RFESD, RFXANK, RGS2, RHEB, RHOA, RHOXF2B, RIN3, RIT2, RMP64, RNASEH2A, RNF128, RPAIN, RPE, RPL10, RPL31, RPL34, RPS19, RPS24, RRP9, RTRAF, S100A8, S100A9, SACK1G, SARDH, SATB1, SAV1, SC5D, SCG5, SCIN, SDC2, SDF2L1, SELENOP, SEMA4G, SEMA5A, SERINC1, SERPINA7, SERPINB3, SERPINF1, SFMBT2, SFXN1, SGK1, SGPP1, SHCBP1, SHISA8, SLC13A3, SLC16A1, SLC16A10, SLC22A2, SLC25A24, SLC25A3, SLC26A11, SLC2A6, SLC30A9, SLC31A1, SLC38A1, SLC39A8, SLC3A2, SLC6A11, SMAD3, SMARCA5, SMTN, SNAI2, SNX2, SOD1, SOD2, SOS2, SOX17, SP100, SPARC, SPAST, SPCS1, SPCS3, SPINK1, SPINT1, SPOCK2, SPTBN1, SPTSSA, SREK1IP1, SRGAP2, SRPX2, SRRT, SRSF10, SRSF3, SSTR1, SSU72, STEAP1, STOML2, STS, STT3A, SUMO2, SUSD6, SYT1, SYT11, TAB2, TAF12, TAGLN, TAGLN3, TARP, TCEAL4, TCF7L1, TEC, TECTB, TENT4A, TESC, TFPT, TG, TGFB3, TGIF1, TGM2, TGOLN2, THEM6, TIAL1, TIE1, TIFA, TIGD2, TIMM17B, TIMP2, TMBIM6, TMC8, TMEM109, TMEM259, TMEM263, TMSB10, TNFAIP8, TNFSF10, TNFSF15, TNNT2, TOMM20, TOMM5, TOR2A, TPM3, TRA2A, TRA2B, TRAPPC14, TRIM4, TRPC6, TRPM4, TSPAN6, TSPAN8, TSPOAP1, TTC9, TUBB6, TULP3, TVP23B, TXNIP, TXNRD1, TXNRD2, UBC, UBE2E2, UCP2, UNC5C, UNG, USP6, UTP18, VASP, VAT1L, VGLL1, VNN1, WARS1, WDR46, WNT8A, WNT9B, YWHAZ, ZBTB12, ZBTB46, ZCCHC24, ZDHHC5, ZFPL1, ZHX1, ZNF207, ZNF254, ZNF282, ZNF318, ZNF398, ZNF438, ZNF703, ZNF768, ZNF875, ZSCAN32

Column: ADVS-8-2101458-s006.xlsx-S_Table_8_1_TCGA-Unnamed_174
Caption: Supporting Table 8.1  Click here for additional data file
Genes (674): AAR2, ABAT, ABCG2, ABI2, ACOT7, ADAM10, ADAMTS17, ADAP1, ADH4, ADH6, ADM, ADORA2A, AFF1, AGO2, AGTR2, AHR, AJAP1, AK4, AKAP17A, AKAP5, AKT3, ALG13, ALX4, AMD1, AMPD3, ANAPC1, ANGPTL4, ANKRD13A, ANKRD18A, ANKRD33, ANP32B, ANP32E, ANXA13, ANXA4, AP2B1, AP2S1, APAF1, APCDD1, APOBEC3C, ARAP2, ARFGEF3, ARHGDIB, ARHGEF9, ARL3, ARRDC1, ASAH1, ASB9, ASNS, ATG5, ATP13A2, ATP1B1, ATP2A1, ATP2C1, ATP5IF1, ATP6V0B, ATP6V0E2, ATP6V1G1, ATR, AUNIP, AUTS2, AVPR1B, B4GALNT4, BAG2, BAK1, BCAN, BCL6B, BDH1, BDKRB1, BDKRB2, BEX1, BMP5, BOLA2, BRD1, BRD8, BTG1, BTG2, C11orf58, C2CD3, C5AR1, C7, CACNA1A, CAMK1, CAMSAP1, CAMSAP2, CAPG, CARD16, CARS1, CAVIN1, CBX6, CCL18, CD1B, CD27, CD28, CD36, CD84, CDC20, CDC23, CDC25A, CDC42EP2, CDC6, CDH3, CDR2L, CEBPA, CEBPB, CEBPD, CELSR3, CENPA, CENPM, CENPQ, CFAP221, CFAP70, CHAC1, CHCHD10, CHEK2, CHGA, CHST8, CHTOP, CIBAR1, CKB, CLIP1, CLN3, CLU, CNOT1, CNOT7, CPNE8, CREB3L2, CREG1, CRELD1, CSE1L, CSF2RA, CST7, CSTB, CTSL, CX3CR1, CXCL11, CXCL9, CXCR6, CYB5B, CYP27B1, CYSTM1, DBI, DBX2, DCAF8, DCPH1, DDAH2, DDIT3, DEMA1, DHRS7B, DICER1, DKK1, DLX5, DMBX1, DMRTB1, DNAJB11, DNAJC22, DNM2, DNPH1, DOCK2, DOHH, DPCD, DPYSL2, DRD1, DSE, DUSP2, DUSP26, EDNRA, EFEMP1, EGR2, EIF4G2, ELF1, EMP1, EMP3, ENKUR, EPDR1, EPHA4, EPO, ERG, ERGIC2, ETF1, ETV5, EXOC3, EXOSC2, EXPH5, F2R, FAM171A1, FAM174B, FAM229B, FAM91A1, FANCL, FBXO2, FBXO33, FEZ1, FGB, FGF13, FGF22, FHOD1, FJX1, FKBP4, FKBP8, FNBP1L, FOSL1, FOXO1, FOXQ1, FRAS1, FRMD5, FSTL1, FUBP1, FXYD2, FXYD3, FZD5, GABRA2, GAS7, GATAD2B, GATB, GATM, GCSH, GDF11, GDI1, GDPD2, GID8, GIMAP5, GJB3, GLI2, GLIS2, GMPPA, GNA13, GNS, GPR153, GPRC5C, GPT2, GRB7, GRIA1, GRP, GSDMB, GSTP1, GTPBP1, GTPBP4, GUCY1B1, GYPC, H2AC7, HBZ, HCLS1, HDDC2, HDHD2, HEATR1, HERC5, HEXIM1, HEYL, HIF1A, HIGD1A, HLA-DQA1, HLA-E, HLA-G, HLTF, HMOX1, HNF1B, HNRNPD, HOOK2, HOXA3, HOXB1, HOXC10, HPD, HRAS, HRC, HSDL1, HSP90B1, HYDIN, ICAM1, ICE1, ID2, ID4, IDH3A, IFNA14, IFNG, IGFBP2, IGFBP5, IHH, IL13, IL17RC, IL18RAP, IL1R1, IL1RN, IL6, ILK, IMMT, INPPL1, IRAG1, IRF2BP2, IRX2, ITGAL, ITGB8, IZUMO1, JADE1, JAM3, KATNBL1, KCNN3, KCTD15, KCTD9, KIDINS220, KIF14, KIF4A, KIFBP, KL, KLF9, KLHL2, KLRB1, KPNB1, KRT4, LAMP2, LAMTOR3, LDHB, LEP, LFNG, LIMD1, LIN7C, LMAN2, LMTK3, LONRF2, LOX, LPAR1, LPAR6, LPCAT1, LSM5, LSR, LY75, LYPD1, LYPLA1, MAFB, MALT1, MAP2, MAP4, MAPK11, MAPK9, MARCKS, MARK2, MAT2A, MBP, MCM6, MCM8, MCTP2, MDM2, MED24, MED6, MET, MFGE8, MLEC, MLLT1, MLLT3, MMD, MMP8, MMRN1, MOB4, MPPE1, MRAS, MRPL14, MRPL19, MRPL39, MRPL43, MSX1, MT1A, MTM1, MYF6, MYH9, MYO1E, N4BP2L2, NAGA, NAGK, NAMPT, NAV3, NDE1, NDFIP2, NDOR1, NDUFA3, NDUFB10, NDUFB6, NDUFS1, NECTIN4, NFE2L1, NGB, NHEJ1, NIBAN1, NKD2, NMT1, NOP14, NPC1, NPNT, NPTX2, NR4A2, NRBF2, NRCAM, NSG1, NSUN5, NUP153, NUP37, NUP50, NXPH1, NXT2, OLR1, OR2A4, OR2A7, OR8D4, ORC5, OSBP2, OXCT1, P2RX4, P2RY10, P4HA2, PA2G4, PADI3, PAK3, PALM2AKAP2, PAPSS2, PAX2, PCDH18, PCP4, PCTP, PDCD2L, PDK1, PDLIM2, PDLIM4, PELI1, PEX3, PFKP, PGAP3, PGK1, PGM1, PHB1, PHLDA3, PIDD1, PIK3CA, PITPNB, PKD2, PKDREJ, PKIB, PKN2, PKNOX2, PKP1, PLA2G12A, PLA2G2E, PLA2G4B, PLAC8, PLPP1, PLPPR1, PMEPA1, POLA1, POLD1, POLR1H, POM121, POP7, POU3F4, PPARGC1A, PPIG, PPP1R3B, PPP1R7, PPP2R2D, PPP3CB, PRELID3B, PREX2, PROM1, PRPF18, PRPS1, PRR5, PRSS35, PSMA1, PSMA4, PTGR3, PTGS1, PYGB, QDPR, RAB27B, RAB5C, RABEP1, RAC2, RAF1, RAI1, RALGPS2, RAP2C, RASSF9, RB1, RBM34, RECK, RECQL, RESF1, REX1BD, RFX1, RGS16, RHOBTB1, RHOBTB3, RIF1, RIT1, RLIM, RNF126, RNF144B, RNF151, RNF19B, RNF6, RPA1, RPL11, RPL35A, RPP21, RRAGA, RUNX1, S100A2, S100P, SACK1G, SACK1H, SAMD5, SAP30L, SAPCD2, SASH1, SAT2, SAV1, SCHIP1, SDHD, SDS, SEC14L1, SEC16B, SEC24D, SEC61A1, SEMA5B, SENP5, SERPINA5, SERPING1, SET, SETD7, SFTPB, SGK1, SH3BGRL, SH3GLB2, SIGLEC7, SIKE1, SINHCAF, SIPA1L1, SLC16A1, SLC16A4, SLC19A1, SLC24A3, SLC25A46, SLC2A1, SLC30A2, SLC37A4, SLC38A9, SLC39A6, SLC3A2, SLC66A3, SLC6A12, SLC7A6, SLC9D1, SLCO4A1, SLPI, SMAD6, SMPD4, SMPDL3B, SMTNL1, SNTB1, SNX10, SNX5, SOD2, SORBS2, SOX7, SP5, SPATA7, SPDEF, SPEN, SPON1, SPP1, SPPL2A, SPRR1B, SQLE, SRC, SRP19, SRPX, SRSF3, SSTR2, ST3GAL5, STAMBPL1, STAT1, STK32A, STOM, STT3A, STX16, STXBP5, SUDS3, SULF2, SUMO2, SUPT3H, SYNJ2, TACC3, TADA2A, TAF13, TANK, TAPT1, TARP, TARS1, TAX1BP3, TBC1D13, TBCE, TBP, TBR1, TCEA2, TFCP2, TGFBI, TGFBR1, TGIF1, THEMIS2, THOC1, TIPIN, TLR3, TM4SF1, TMED7, TMEM171, TMEM47, TMEM97, TMPRSS11D, TMPRSS15, TMPRSS6, TOX, TP53, TPBG, TPM2, TPSB2, TRAF4, TREM2, TRPM2, TSN, TST, TTLL12, TUBB, TUBB4B, TWF2, TYMS, TYROBP, UAP1, UBA1, UBAP2L, UBE2D3, UBE2F, UBE2G1, UBE2I, UPF3A, USB1, USP11, USP54, VAMP5, VDR, VTN, WASF3, WDHD1, WFDC1, WIF1, XCL2, XYLT1, YBX1, YKT6, YOD1, YPEL1, YTHDC1, ZBTB16, ZBTB20, ZC3HAV1L, ZCCHC9, ZFP36, ZKSCAN5, ZMYND12, ZNF107, ZNF112, ZNF22, ZNF275, ZNF277, ZNF362, ZNF526, ZPR1, ZSCAN32, ZWINT
